Paper: PMC8215754
Gene lists read by software from the paper's tables and supplementary files (Rummagene). Names were converted to human gene symbols, whatever the organism studied; row order is not kept.

Column: 13024_2021_Article_455.nxml--Gene
Caption: used for segregation analysis. For each family, the rare deleterious variants reported in Table **1**  Rare disruptive variants (MAF ≤ 0.001, CADD phred≥20) in the 26 PD candidate genes identified in the discovery familiesRHOT2EIF4G1PARK7AIMP2IMMTPINK1CHMP1AHTRA2DNAJC13SLC25A39SPTBN1TOMM22GIPC1PARK2SNCAIPLRRK2ZSCAN21KIF24TVP23ADNAJC6MAN2C1FBXO7HMOX2KIF21BHSPA8TMEM175
Genes (26): AIMP2 CHMP1A DNAJC13 DNAJC6 EIF4G1 FBXO7 GIPC1 HMOX2 HSPA8 HTRA2 IMMT KIF21B KIF24 LRRK2 MAN2C1 PARK7 PINK1 PRKN RHOT2 SLC25A39 SNCAIP SPTBN1 TMEM175 TOMM22 TVP23A ZSCAN21
